Paper: PMC11138132
Source: Rummagene, which extracts columns of genes from supplementary tables. Genes are given as human symbols even where the study used another organism, and not in the table's order.

Column: nihms-1993755.nxml-Table_1-Unnamed_0
Genes (5): ACSL4 GLUL MBL2 RELN SCD
